Paper: PMC3822788
Source: Rummagene, which extracts columns of genes from supplementary tables. Genes are given as human symbols even where the study used another organism, and not in the table's order.

Column: jcmm0015-0196.nxml--Gene
Caption: of Platinum Quantitative PCR SuperMix-UDG (Invitrogen), 0.32 μM of each primer (Eurogentech, Angers, France, **Table 1**)  Oligonucleotide sequences used for real-time PCRTFPI-2MMP-1MMP-2MMP-3MMP-7MMP-9MMP-13MMP-14EMMPRINβ-actine
Genes (8): BSG, MMP13, MMP14, MMP2, MMP3, MMP7, MMP9, TFPI2
